Gene lists read by software from the paper's tables and supplementary files (Rummagene). Names were converted to human gene symbols, whatever the organism studied; row order is not kept.

Genes (5): BAG6, C6orf47, CLIC1, GPANK1, PRB3
Column: ao4c06165.nxml-Table_4-group

Paper: PMC11635460
